Gene lists read by software from the paper's tables and supplementary files (Rummagene). Names were converted to human gene symbols, whatever the organism studied; row order is not kept.

Genes (6): ATM, BRCA1, CHEK1, CHEK2, MRE11, RAD50
Column: 41421_2018_Article_15.nxml--Name_of_the_amplified_genes
Caption: Total RNA was extracted from **1**  Primer sequencesATMp53MRE11NBS1RAD50BRCA1CHEK1CHEK218S–ribosomal RNA

Paper: PMC5891503
